Gene lists read by software from the paper's tables and supplementary files (Rummagene). Names were converted to human gene symbols, whatever the organism studied; row order is not kept.

Genes (10): CREB1, EGR1, ELK1, ETS1, GATA1, MITF, MYC, STAT3, TBP, TP53
Column: pnas.2217422120.sd03.xlsx-Dataset_S3D_Zscore_Slopes-TF; pnas.2217422120.sd03.xlsx-Dataset_S3E_Group_Percentages-TF; pnas.2217422120.sd03.xlsx-Dataset_S3F_Motif_Similarity-TF
Caption: Dataset S03 (XLSX)  Click here for additional data file

Paper: PMC10089200
